Gene lists read by software from the paper's tables and supplementary files (Rummagene). Names were converted to human gene symbols, whatever the organism studied; row order is not kept.

Genes (10): ATP13A2, CHCHD2, FBXO7, GBA1, LRRK2, PARK7, PINK1, PLA2G6, SNCA, VPS35
Column: fgene-08-00177.nxml--Gene
Caption: Table **1**  Major monogenic mutations and associated risk genes in PDSNCALRRK2VPS35CHCHD2GBAParkinPINK1DJ-1ATP13A2FBXO7PLA2G6

Paper: PMC5698285
